Paper: PMC8488120
Gene lists read by software from the paper's tables and supplementary files (Rummagene). Names were converted to human gene symbols, whatever the organism studied; row order is not kept.

Column: fpsyt-12-734606.nxml--Unnamed_1
Caption: the mRNA expression level and the DNA methylation level in the corresponding gene body (**Table 2**)  Genes changed in the same direction as the gene body CpG sites in response to clozapineGeneEPHB2SMPD3PTPRFARHGEF12CACNA1HKIAA1244BSNMAP4K4TMEM97CNTNAP2PCDHGA4PCDHGB4GAB2CACNA1BHIP1BAI1ARNT2STOX2TNRC18STK35AGRNRNF152NAV2TBC1D16SHANK1MEG3IQCERERETRIONAV3MAPTCDC42BPBUSF2PRR12SETBP1
Genes (34): PTPRF, ARNT2, CNTNAP2, MAPT, STK35, AGRN, STOX2, RNF152, PCDHGB4, SETBP1, TMEM97, ARHGEF12, ARFGEF3, PRR12, MAP4K4, HIP1, TNRC18, TBC1D16, CDC42BPB, NAV3, SMPD3, ADGRB1, PCDHGA4, RERE, CACNA1H, GAB2, TRIO, NAV2, USF2, BSN, IQCE, CACNA1B, SHANK1, EPHB2

Column: Table_1.XLSX-TableS1-Unnamed_1
Caption: we identified 2,229 and 1,384 methylation sites in the clozapine responder and non-responder, respectively (**Supplementary Tables 1**)  Click here for additional data file
Genes (845): RSPH1, PKNOX2, PRRX2, ST6GALNAC1, ROR2, NAPRT, RCAN3, DPT, NPPB, SLC68A1, SOX14, CFAP20, DEFB136, JARID2, SERTAD2, MAN2B2, CDKL2, MTFMT, FCRLB, KLHL15, CACNA1B, ACER1, POLE, MAP2K3, PTPN14, RTF1, DRG1, DECR2, CAMKV, PHF19, RAB10, ASPNAT, PCYT2, NAA35, SMARCC1, ST8SIA6, HES2, HSF2BP, LRP5, MINPP1, RADIL, CORIN, LHX4, CCKBR, BHLHE40, CYP3A4, DAPK3, KCNV1, TRIM26, SLIT3, SLC27A1, CD80, LAMA5, HGSNAT, STUB1, PSMA2, C1orf56, ANKRD11, PLEKHH2, CASKIN1, DIP2C, E2F3, SLN, KCNK3, BAIAP2L2, COL23A1, WDR97, SFRP2, BCL7B, TMEM87B, PEBP1, CTU1, ZNF660, PLP2, C5orf15, TINCR, PDE4C, OXSR1, STK35, SPTBN2, ICMT, RPH3AL, DNAH8, SH3BP4, HUWE1, GLMP, CREG2, ART3, CMAS, VASH1, CD81, CELSR1, FIZ1, CACNA2D3, ASH1L, SFPQ, TRIM62, EHMT1, LCN10, COA1, PLEKHM3, ZNF251, ZMIZ1, FNIP2, LRRTM4, TAF5, RGSL1, SNRPA, CFAP298, TECTA, SPOCK1, SPTY2D1, CDC6, ZNF229, SYT12, ZFYVE28, DOT1L, SPEN, ART1, BATF, NUTM1, XYLT1, MAP3K10, SOCS7, PLEKHA6, SCNN1A, NMU, TMEM232, PDCD2L, GLIPR2, SERTM1, SLC9C2, BTG1, CSMD2, ZNF608, ZSWIM6, CMTM2, MRC2, ADAMTS10, NLGN1, SIRT7, IHH, PLOD1, PLEKHA7, PGLYRP2, QRICH2, ADGRB1, C12orf75, SLC6A3, ANKFN1, CLEC18C, SPRING1, FGF18, TAS2R3, KLHL24, MAML2, JUND, PIP4K2A, ADCY2, ANK1, NUP93, CIB2, RORA, JAK1, SSU72, AKAP8L, NHEJ1, USP7, OAZ2, KIF3B, TTC7B, RBM43, TMEM229B, PLCD3, IGDCC4, AP4E1, NUDT16L1, ARHGEF10, RHOB, TRDN, NANOG, DMRTB1, SHC4, EIF4G3, ACTA1, MYO1D, SMCP, IRS2, MPV17, GPR153, RTTN, NOLC1, RRAS, PDLIM1, CALHM3, TMEM97, SLC22A13, RUNX1T1, H1-8, ZYG11A, LRFN3, OTUD3, HOMEZ, LETM2, TRPM4, NEU1, PITX3, HOMER1, ANP32A, NR0B2, UCHL3, TNS1, ASAP1, CLEC4F, XAB2, NKTR, WNT7A, NPPA, GRK3, ATG12, ADGRB2, PCYT1A, CEMIP, BAZ1B, UNC5D, OBSL1, GSTO2, AK3, ITGB3, AGAP2, EPHX4, INSL3, UNC79, VIPR2, TRAPPC10, ERICH1, CCER1, COL8A2, OPN5, CAPN7, MYO1H, LRPAP1, SHC2, ADAM10, APBA3, TXNDC11, HLA-DMA, EXOC6B, CALM2, TBR1, ALPK3, ZNF514, PTN, FGF17, ARHGAP24, COL9A2, TMLHE, COMMD1, RBM14, TMEM68, DDX56, ZNF622, NMUR1, LY6G5C, TLE4, TRIM44, SLAIN1, ALOX12B, ZNF101, ZG16, KIF13B, LMF1, CCND2, NIPAL1, DENND1A, MYO1F, ENO1, RSRP1, SENP1, NR2C2, ERGIC1, MTF1, ZNF530, CCDC88C, ERMP1, CFB, GREB1, ARMC9, SYDE1, NKD2, KCNK1, CYP1B1, MYRIP, ZNF691, TGOLN2, DENND3, OTX1, MCM2, CIT, ZNF491, MACROD1, PARM1, PLCG2, NOP58, SCARA5, GAK, WFDC1, ABCA1, ASB18, TMEM109, TALDO1, HSPA1L, NPAS1, C11orf87, NAGK, LRATD1, PPP4R3A, CERS4, ZNF703, CTDSP1, TSSC4, TNRC18, NTN4, SPX, CC2D1B, ARHGAP22, RBM11, GLIS1, KDM5B, CREB3L2, FAM131C, LRRC1, ZBTB7A, SERPINA12, GRK1, BRSK2, DNAH17, RNF141, ULK4, SGK2, RANBP9, UBE3D, MED12L, PRPF40B, HDAC4, TSHZ3, SNTB1, ZDHHC20, ZFAND6, MSANTD4, TANC2, FOXP1, CAMTA1, ERGIC2, NEURL3, SP6, SLC32A1, KPNA3, MB21D2, GNAQ, CACNG8, PRKCQ, NDUFS8, HAPLN2, GNA11, PELP1, C7, RNF44, ACSBG1, SMARCE1, CARD14, C8orf76, PLEKHG3, EIF4A3, VPS11, FAM3D, AMOTL1, KAT7, NALF1, PRICKLE2, LZTS2, CDON, SYNGAP1, ITGB6, ZNF496, EPHB3, ASCL2, CD9, SECTM1, SALL3, IFFO2, HFM1, KCTD5, HLA-DPA1, KLF10, ABCA3, ADGRD1, TTI1, INPP5A, SYNPO, GABRG3, FOXK2, DIS3L2, CDK15, CHSY1, ZCCHC3, IFI16, EPC2, GOLT1A, PIM1, GCAT, RND2, COL5A2, GIN1, CAMSAP1, CCDC88B, AGRN, ARHGAP18, SSX7, ATP10A, E2F7, ZBTB9, GJB2, RDH10, RNF152, ZNF629, LONRF1, REXO1, EHD3, PRODH, CLN6, ZC3H12D, LGR4, UQCR11, GTSF1, STX18, SOBP, DDX59, SLC35D4, AOPEP, GABRA4, STK24, NDUFA13, GTF2F1, TRIO, TIAM1, LSM12, SRP19, BLOC1S1, ARHGAP20, CDK5R2, ZSCAN25, RTL1, FBRSL1, MEIOC, ADAM11, WDR90, TMEM201, RPA1, LSM6, FCHSD2, D2HGDH, TENM4, ALPK2, CHRNB2, SMPD3, NTN1, DDX60L, BRI3BP, ZCCHC14, RASGEF1A, NME8, ARHGEF12, PLEKHG1, LGALSL, AFG3L2, CCSER1, ZFTA, KCNA2, RNGTT, NEUROG1, EXOC3, PTGES, KCNN2, CAPS2, BNIP3L, TBC1D9, ZNF404, GLYATL2, NSF, TGM3, HLA-DQB2, AMPD1, PMCH, CCP110, FAM53B, ACADS, GABRR2, CXCR1, UXS1, KDM4B, UBE2B, CMIP, PELI2, FGF11, SIM1, CDK8, CEP104, PTPRE, SULT6B1, KIAA0319L, PATJ, MORN1, LRP1B, ADGRA1, STIMATE, EXT1, PLEKHF1, CRHR2, OR6V1, TARS2, GPR141, STAT2, ADAMTS12, TMEM39B, MRPL9, NOBOX, ADCY9, NRTN, GSDMD, SERHL2, NUBPL, GLI3, RASGRF2, THSD4, HLA-DRA, LRRC47, GTPBP1, ATP13A3, VSTM1, ZNHIT2, JAKMIP3, YTHDC2, SLC44A4, CNTNAP1, SGPP2, MAP6D1, ERC2, NKX6-3, MEP1B, ACTB, CTBS, MRPS22, LRP11, RBFOX3, HOXC11, VEZT, CS, AHRR, TMF1, DUSP7, NTHL1, PCDHB16, LAMB1, SH3TC1, LTBP1, GIMAP1, RAD52, DYNLRB1, HNRNPH1, STAT5B, ZNF14, EEFSEC, MTHFD1L, LINGO1, CTNNBL1, SH3PXD2B, ZNF148, ZNF17, STOX2, EXTL3, TTC4, NLK, ASPHD2, PDGFRL, MCPH1, NEURL1B, SERPINC1, SPAG7, KCNT1, ITPKA, ZNF345, KBTBD11, UBE2E2, MPC1, TADA1, PVALB, ZNF10, VAT1L, ART4, MED25, ATAD3B, TBCD, MIEN1, TMEM170B, UGGT2, CEP72, ZNF665, VPS52, CCN1, IQCF1, SYNJ2, GPSM3, TNKS, CCND1, ANK3, RSPH14, PDRG1, PPM1E, MYT1L, SPACA1, MARS2, FGF9, RND3, NOTCH1, OR14J1, CWC15, RBM27, TARBP1, CDC42BPB, C19orf44, KIF14, EFNA2, ADARB2, ULK1, PRR16, CLDN7, GUCY1A2, PPM1K, QTGAL, TMCO4, VRK1, TBC1D16, WDR86, HOOK3, MRPL12, CLPTM1, PROZ, PTOV1, DRG2, TWSG1, SEMA4C, HOXB4, CSRNP1, CYSTM1, MAPK4, NUP35, SASH1, GMDS, ZBTB35, STK32C, FBXO16, TDRD9, CCDC138, TRMT44, PGD, SLC20A2, SH3GL1, MFAP5, CFAP97D1, MAVS, ZNF292, ZNF70, CST6, RAB43, BLTP2, SKI, YKT6, PPP1R10, NAV3, THRAP3, PSMB11, GRIN2C, OR8S1, MRPS23, HAND1, PRRG4, ZNF165, RHBDF1, STAMBPL1, STIP1, GJD2, PPP2R5A, SMURF2, RUFY1, C1R, NCLN, B4GALNT3, LDLRAP1, SHANK2, GTF3C6, PLEC, TARS1, ENC1, PPCDC, HES1, STX12, TLR9, ZNRF1, EDRF1, VIM, PI16, DNAH2, TMEM184A, HIP1, PHLDA2, OLFM2, FARP2, GP9, CFAP46, ZNF486, UVSSA, SH3GLB1, ECH1, SHANK1, USP34, FAR1, DHX37, FRAT2, ALX3, VARS1, SACM1L, C3orf49, RNF187, KRT85, IFT25, SPATA24, PITX1, ARID3A, HECW2, TAFA2, EEF1AKMT1, AGT, ST3GAL2, BSN, COG3, UBE3C, MIEF1, NUP153, MEX3D, WNT4, NAT14, AQP9, TSNAXIP1, DNPEP, PRSS41, ZNF433, ZNF25, WRAP73, SMARCA5, PODXL2, ZIC1, SLC12A7, ADCYAP1R1, GABRR3, PSMD8, SLC45A4, TMEM132E, ARNT2, OGFR, DYM, SPR, PRAM1, LHFPL3, KBTBD8, ABCD1, SDC2, MYO10, ANO10, TNXB, PRLR, CFAP58, PRDM14, KIAA1217, ZNF799, FLRT2, R3HCC1, TRIM27, ANGPT4, SPIDR, MAP1B, BTBD2, SND1, PRR14L, VPS37C, MERTK, VTI1B, GGT7, C2orf66, SLC67A2, RHBDD3, FGF14, STC1, CARS2, SLF1, ZNF592, IGFBP4, COL9A3, BRF1, SPATA25, UNC119B, FABP3, CNOT8, CCAR1, KCNS3, ETV5, CHD4, PLCL2, PSMA5, NBN, RAB40B, OPCML, CCNG2, CEND1, TMEM161B, PCNP, BMS1, SELENOM, BRD1, PCDHB11, ZC3H13, MTCH1, CCDC174, ENGASE, SIX4, FLOT1, LDLR, UTRN, CCNO, ZNF574, PMVK, ERRFI1, BARHL1, NDST2, TRMT61B

Column: Table_1.XLSX-TableS2-Unnamed_1
Caption: we identified 2,229 and 1,384 methylation sites in the clozapine responder and non-responder, respectively (**Supplementary Tables 1**)  Click here for additional data file
Genes (546): KCNT1, CYP27B1, MFAP5, SMIM15, ANK1, EIF1, PTK6, MFHAS1, ZBTB9, SLC20A2, GAS2L2, IL20, UTS2R, EXOC3, TWF2, SETBP1, FGF6, TRIM27, STK32C, TENM4, AP2A2, ESX1, NXN, PHF13, EVL, SHISAL2B, SERPINB10, CCDC33, RECQL4, CPQ, PPP2R2A, GFUS, BCL9L, SP3, WNT4, KLF16, RHBDL3, LRP11, CRTC2, GATA1, ARHGEF10, KANK3, KCNJ12, CD8A, GRK5, CBFA2T3, SGF29, UBR5, CHADL, RASGEF1A, ARID3C, HECW2, DYNC1H1, SNX22, SLC44A4, SNTG1, HSF5, HTT, EIF2S1, MGMT, SLC6A18, SBF2, NOTCH4, DAPK1, CNOT8, NUP85, PRR35, CSNK1G1, SCD, CHD9, ST6GALNAC5, ANKLE2, GRIN3B, ZNF721, BBS12, GRAMD1B, SLC35D4, CTSV, SMPDL3A, HNRNPA3, PLEKHH3, ZNF497, INPP5A, TAS1R3, DNAJC14, FER1L6, ABRACL, B3GAT2, CCDC8, RAP2A, NOP16, GNB1, SPATA16, PIP5K1C, CD81, CEMIP, FOXK1, EBF3, USP32, SART3, MSS51, VPS53, DCLK1, SLC5A12, MTA2, UVSSA, RSF1, PAWR, SLC68A1, KLHL29, RASGEF1C, VGF, DENND3, SPTA1, GRAMD4, CDO1, IL20RB, H6PD, BCL6, SUPT16H, PKNOX2, RB1, NT5E, MED11, TNKS, AIG1, TMEM176A, PRB2, PRR7, TBC1D1, NTN1, CCDC85C, SLC22A4, SLC2A13, TMEM94, KRTAP8-1, KAT6B, LRP5, TRIO, SOCS2, PLCG2, ITM2B, NEURL1B, UBE3D, MARCO, PGK1, TNS3, CREB3L1, ZNF780B, PTTG1IP, CERS4, GLI2, SOST, MRPL23, CHSY1, COG3, CD19, TMEM234, STX5, BRPF3, LCN15, KHDRBS2, PODXL2, LIPH, EPS8, AMDHD1, EFNA3, TRHDE, EPHB1, CDK15, ZNF827, FZD7, UBR4, UBXN2A, PCNT, RBM12B, FAM194C, NFIC, DLX5, NBEA, UTP3, OR7C1, MED28, NFATC2, TMEM131, SSR1, LMF1, MON1B, ZNF627, MAP1LC3C, EVA1B, PFKP, HSPA13, LPIN2, FAM107B, PRDM11, PSMD8, BORCS5, VXN, ATP8B2, CCDC171, TLE1, KCNMB4, NALF1, FARSA, SPIN1, TTC23L, DONSON, GOLGA5, VN1R1, SLC45A1, SLIT1, IL1B, SDHAF1, HTR3C, CHRNB3, RHPN1, EXTL3, REST, CD300C, FCHSD2, MCRIP2, GNA12, TRIM15, FSCN1, ARMC9, SLC16A12, SLC17A4, GTF2F2, MPV17L2, RNF111, EGF, RNF181, TAFA2, CFDP1, TOPBP1, ZAP70, FA2H, RCBTB2, HPR, PITHD1, PURA, GRAMD2A, GCNT3, POLR3E, ZBED8, WASHC4, ALPP, KCTD20, ZNF7, SLC9D1, STX8, FNDC3A, SOD1, ZNF552, LMBR1L, SCRG1, CAMK2N1, FAT3, DHX8, CAMSAP1, HECW1, MKLN1, PAPPA, ASB8, CDH20, MTMR12, PRPF38A, SNX8, USP7, PIK3R6, TFAP4, SCAF1, RGS6, LATS1, EYA1, SHISA7, PRKD3, REXO1, BLVRB, CPN1, HOXD11, THEM4, IPO11, TEK, RBBP8NL, TRIM26, NPL, LRP1, RORA, MRPS24, STK17A, ANKS4B, SOWAHB, ZNF516, WDR97, ARG2, SCAND3, NDUFA9, BMERB1, NLGN1, ID4, NPFFR2, ZNF773, UVRAG, DOP1B, FRS3, GSC, BTBD19, SIM1, RBM20, MACF1, LYZL2, BBS10, NUP205, SEMA5A, CHRM3, CHP2, CELSR2, ADAMTS17, PLAGL2, DGKD, STX1B, KCTD16, MARK4, MTUS2, MCC, PREP, WDR72, CAMTA1, ANKRD13A, C1QL4, LTBP4, RFXAP, PCNX2, OXNAD1, PLLP, KATNIP, HOXB4, UBN2, MPHOSPH6, HECA, CCSER2, ZNF513, KCNN1, MCRS1, SRSF3, METTL3, NKX2-3, ISY1, RICTOR, EPHA4, QTRT2, ADARB2, SEMA3F, IL27, VDAC1, MEGF9, WAPL, CX3CL1, FGF11, AGBL1, PSMB7, DIAPH3, ATF3, GALNT9, TMEM185A, SMARCC1, RIPK4, SRGAP1, CNTNAP1, STX6, MYH10, RHEBL1, C1QL1, HDAC4, CCDC40, ASXL2, KLHL25, BPNT1, CPNE9, ANKRD6, BMPR1A, SDHA, APOOL, PRR12, HLA-DQB2, PANK4, SQLE, HERC3, GJD2, PCDHB16, SYNJ2, GET4, SENP1, AMOTL1, KIF26A, PLEKHA2, PIAS4, CUL9, LANCL2, THAP12, SDK1, OR2H1, BNIP3, ETV6, FLT3, RTTN, BCAT1, B4GALNT4, RXRB, TIGD3, GLO1, AGR2, OC90, ITPR2, CABLES2, STK4, HIP1, ZNF862, STXBP3, HAND2, SCOC, LRPAP1, THSD7A, KCNH3, NIPSNAP2, TUBA1A, ZNF469, EP400, SUCLG1, DIPK1A, BMF, DGKQ, ZNF665, INTS1, MMP10, BRSK1, RASGRF2, PLCB3, SLC9A4, BIK, MICALL2, MSL1, TYW2, IRAG2, ZBTB5, LAP3, APBB1IP, PCGF3, OR2W1, ROBO1, GPC5, HERPUD2, EPC2, SLIT3, ZNF322, STT3B, SYCN, SFXN1, DDX24, CRAMP1, SPTLC2, DPF3, HLA-E, CLCN1, FLOT1, BLOC1S6, VARS1, TMEM74B, EXD3, SRF, DLD, ARFGEF3, KDM5B, HAND1, MAP3K5, GATAD2A, ARHGAP10, MRC2, COL1A1, MARF1, GATB, PBX2, TMEM209, CPNE5, PAQR9, NT5DC1, NAV1, NUDCD3, SH2D4A, MMD, GPR153, MACROD1, ACSS3, HSPA1B, WDR86, PPP4R3A, SMARCE1, ISL2, SELENOM, GRM8, VIPR2, NALCN, PLOD1, SEMG2, ATG16L2, NELFB, ZNF514, SHANK2, ZBED3, HELT, GRIK3, SYTL2, WRAP73, ZNF76, PCNX1, TMED4, PRRC2A, TEX30, GIGYF1, CYP26B1, ACSL5, PPP1R3E, IQCF1, VANGL2, ELFN1, FH, PRPS1L1, FAM168A, NGF, MSX2, CNPY3, NBPF3, SRFBP1, DENND4B, TOLLIP, MAPDA, STON2, DPH7, RDX, MSC, PCMT1, OBI1, KIF1C, POU2AF2

Column: Table_1.XLSX-TableS3-Unnamed_1
Caption: we identified 2,229 and 1,384 methylation sites in the clozapine responder and non-responder, respectively (**Supplementary Tables 1**)  Click here for additional data file
Genes (83): CSNK1E, SMPD3, ARID1B, PELP1, EPHB2, PCDHGA4, PARP6, SIM1, ATAD3B, BSN, IQCE, SLCO5A1, SRGAP3, PTPRF, OBSCN, ANK3, DST, TANC2, ARFGEF3, TMEM97, NAV2, MAPT, CDC42BPB, MYO18A, RPL3, SPTBN2, PAFAH1B3, NHLRC2, HSPA1L, AGRN, BTF3L4, PEBP1, BLTP2, CACNA1B, GAB2, TPT1, SHANK1, RIT1, CNTNAP2, TNRC18, SMC1A, TKT, HUWE1, NTN1, CHD4, PSMA5, MECP2, ROBO1, ERH, DOT1L, PCDHGB4, MAVS, EIF4G3, SPEN, ADGRB1, ARNT2, ANKRD11, KALRN, ZMIZ1, ARHGEF12, RNF152, CACNA1H, ZC3H13, STOX2, TBC1D16, HIP1, FRAS1, MYT1L, STC1, E2F4, WDR86, ATM, RERE, MYO9B, CENPP, CAMSAP1, TRIO, STK35, SRRM2, GREB1, ITSN1, MAP4K4, NAV3

Column: Table_1.XLSX-TableS4-Unnamed_1
Caption: we identified 2,229 and 1,384 methylation sites in the clozapine responder and non-responder, respectively (**Supplementary Tables 1**)  Click here for additional data file
Genes (15): CMPK1, EBF3, HNRNPA3, USF2, FSCN1, PCDHGB2, PRR12, OSBPL8, DDR1, ID4, C1orf174, EML4, BCAT1, THSD7A, SETBP1
